Gene lists read by software from the paper's tables and supplementary files (Rummagene). Names were converted to human gene symbols, whatever the organism studied; row order is not kept.

Genes (292): SNRPG, DNAJC9, PPIL1, PAIP2, NIFK, UBE2A, GRK6, KRT10, HOXB7, POLDIP2, SKP1, MRPL16, ORMDL2, SUPT4H1, TMEM97, PFDN2, VTI1B, RNASEH2C, RPA3, TCP1, MEA1, NDUFB5, IDI1, CDCA4, MPDU1, MRPS7, GNB2, PDCD11, TBC1D7, ARPC1B, EIF4E, MRPL22, TPRKB, PTPMT1, TTI2, GNL3, COX7C, BUD31, UBE2V1, MTHFD2, GNL1, RAP2C, C12orf75, SPC25, TYW3, DUSP11, COPS6, SERTAD4, LSM1, CRCP, RBM42, HMGN1, TTPAL, DAZAP1, PAFAH1B2, RIT1, FANCD2, UBE2S, MAP2K7, LARP6, SSRP1, DNM1, SEMA3E, TTF1, APLP1, MTHFD1, SDF2, CDK5, CCNG1, MZT1, IFIT3, NUF2, YWHAB, RNASEH2A, GAGE1, PSMB9, TM9SF1, MLX, COL12A1, EBF1, PIGH, PSMC5, RRP1, EHD4, MIX23, TRNT1, RPL14, NDUFS3, SAAL1, PEG10, PFDN1, EIF4E2, LMNB2, MAT2B, CXXC5, ASF1A, ALKBH4, SLC25A11, CCDC51, MAGEB2, NCBP2, IFI35, MRPS12, MRPL44, YIPF3, NEDD8-MDP1, RNF25, UROS, DDX20, RIC8A, GALE, CIAPIN1, ETFA, MRPL28, TNFRSF12A, CPNE8, COMMD3-BMI1, DIMT1, SRSF9, BAG5, PARP2, SPRY1, CASP6, ELK4, POLR3C, FSCN3, MRPL37, NTAN1, COA6, BRIX1, PHF5A, MRPS16, PPIB, TUBG1, PTRH2, NOPCHAP1, NDUFS6, RIOK2, SAR1B, IRS1, LSM3, ARCN1, ADRM1, MRPS17, ELP5, SYNCRIP, ELP6, DDX27, ZNRD2, MRPL49, NDUFB6, EIF4G2, ISCA2, ISG15, ZNHIT1, HARS1, EMG1, UHRF1, NME4, DVL2, PSMA3, SLC52A2, PPP1CA, NDUFB9, GLRX, GJC1, CDC23, MAGEA11, COX7B2, RPS2, VAMP3, C14orf119, SNRPA, ACTL6A, NDUFB11, UQCRC1, CHRNA9, CENPU, CASP2, GINS2, CD70, HMGB1, SLX9, EDNRA, MRPS18B, HMGB2, CD2BP2, SRSF8, RAB14, POSTN, S100A13, TSHZ2, ORC6, TIMM13, PRADC1, SPC24, UBE2V2, BCHE, PDF, UBXN8, HMBS, OLFML3, CTNNAL1, TM2D2, TAF6, MLF2, GSTO1, DPF2, COX16, ACTG1, HSPD1, RFC4, PHF23, TXNDC17, RPL26L1, EDN3, NKIRAS2, SLC50A1, PDAP1, PFDN6, WDR46, DAD1, PTCD1, FMR1NB, DDX24, KDELR1, FAM89B, VDAC1, UQCRQ, UBB, MCTS1, PNRC2, GLRX2, HAT1, MPG, RAB34, ARPP19, MTHFS, CHTF8, MRPL21, CENPK, RPL30, SRP19, CYC1, ALYREF, LSM4, MRPS22, NIP7, ARHGEF40, ARFIP2, ERH, PDE6D, PSMD13, MTA2, CEPT1, PEDS1-UBE2V1, LDLR, VCF1, AKR1B1, CHAF1A, ARPC1A, DAP3, PSME2, KNOP1, NUCKS1, YRDC, TXNDC9, AP2M1, RER1, PAPOLA, SLIRP, SMUG1, RPL23A, COX5A, MED31, SLC35A4, PTPRCAP, FDPS, MRPL51, DNAJC2, GEMIN2, SYNJ2BP, BCL2L12, TIMM8B, PPP2R5C, BAG2, CINP, MAPRE1, CCDC28B, PIGS, EIF2S2, CCT8
Column: 41598_2021_83809_MOESM1_ESM.xlsx-Downregulated_genes-Unnamed_1
Caption: sample preparation and the approaches adopted for NGS are included in the Supplementary Methods **S1**  Supplementary Information 1

Genes (859): GPX8, RWDD2B, BUB1, TOMM20, DCTPP1, CFL1, MVB12A, LAP3, CASP4, CNOT6, TMA16, IER3, UNG, MGP, RBM18, IDH3A, ABCF1, TNFRSF21, CNN2, ASS1, VARS1, TMED10, ARF4, SVIL, TMCO1, UBE2L6, NRAS, MCM6, OSTF1, SMU1, PSPH, YKT6, PDCL3, SUMO3, GNPNAT1, PSMA5, TTF2, GTF2F1, YBX1, CLPTM1L, TAGLN2, CMTM7, CDV3, WDR4, PSMB8, SMAP2, SEMA3A, MORF4L1, LGALS3, NOP16, UBL7, MED6, IL4I1, ENO1, PSMB2, CDC42, SAR1A, WBP11, BPNT1, CSTF1, TM4SF1, PSMA7, AK2, ATIC, RGS2, RPL35, CCL5, SOX4, NAA50, CCDC34, RAD23B, TMEM183A, H2BC11, CTHRC1, CHP1, GALNT4, LIMD2, RAN, TFAM, SPOCK1, SIX1, SNW1, ASF1B, VANGL1, PPP6C, EXOSC4, EIF3J, HIF1AN, IFIT1, EIF2B1, RPL7A, PRMT1, CDC20, TOMM34, SNRPD3, STT3A, RTCA, TMX1, ERGIC2, TSLIG3A, CKS2, UBE2T, G3BP1, MVK, RIOK1, LIMA1, FRMD8, OCIAD2, EEF1B2, TEX10, TSN, TRIB2, TFB2M, KCNMB4, EXOSC3, RFC2, MRPL35, PGM2L1, COPS3, REXO2, TAF12, MOB1A, ISG20L2, ETF1, ID1, RSL24D1, PSMC3, MTRF1L, EML4, HAUS8, FKBP4, IGFBP2, PDCD2, UCK1, TFDP1, TCOF1, SPDL1, RBM8A, NPM1, CCDC137, MELK, CBX3, PDIA4, PMAIP1, SMNDC1, KIF23, NCSTN, MDH2, VAV3, PRPF4, AAMP, MKI67, RHOC, ISY1-RAB43, DDX18, G3BP2, MRTO4, FDFT1, H2BC5, COA7, RSRC1, PXDN, CDK2, VCAM1, IRF2BPL, EBNA1BP2, ABRACL, CRTAP, CSAG1, CCT2, RPS10-NUDT3, PTTG1, RPL7, XTBD1, SET, TMEM214, RPF2, H2AC6, C1QBP, CCNA2, SMIM12, PDLIM4, TRMT10C, RRP15, MDFI, NOSIP, PSMD11, SFXN1, CSTF2, AP2S1, PSME3, YWHAE, ANXA7, ARPC2, NSUN4, TIMM17A, CD164, TIMP1, HNRNPAB, EIF3I, TSG101, SLC25A24, FBL, ACTN4, DCUN1D5, BIRC5, RSAD2, CASP8, TMEM167A, TNFAIP1, MMP14, TSR1, DHCR7, PCNA, NACC1, CYCS, POLR2D, S100A4, RGS5, DNAJB6, TMEM106C, MRPL50, TDP1, SEC13, CEP55, OASL, SUPT16H, SH3GL1, VRK1, TMEM45A, ZFP36L1, ARPC5, VASP, PFAS, HNRNPR, PHB2, RLIG1, MICOS10-NBL1, TPM1, H2AZ2, COL6A3, PHB1, COMMD2, PTPRO, TTK, MCM3, PITX1, RPS5, PSMD6, ACAA2, HMMR, PAGE5, CAPZA2, THOC5, KRT8, ING3, STOML2, TGFB1, SEH1L, PSMB6, NUP35, SLC31A1, SEC22B, TOMM40, HJURP, GLRX5, HNRNPA0, KRR1, CACYBP, PSMD7, PDCD10, C9orf78, KPNA2, SERPINE2, MAX, LPCAT4, ELAVL1, SPRY4, MRPS23, UQCC2, TMEM248, SLFN5, GLIPR1, S100A10, ELAC2, HMGB3, IMP4, TPMT, STMN1, PRPF19, SPATA21, PHLDA1, DBN1, ABT1, TSFM, UQCRH, NIPA2, TOR1AIP2, EBP, PAX9, RPL22L1, FXYD5, GGH, SF3A3, KPNB1, SURF6, RGS4, LYAR, THY1, POP7, LMAN2, NT5E, CDC42EP3, MAK16, MCM4, BET1L, SMC2, WDR5, RPL39L, TK1, RRM1, GART, CD276, UMPS, MAD2L1BP, GEMIN6, NOP10, ILF2, SH3KBP1, RAB32, CFH, HMGCR, SLFN11, TXN, SNAP23, CAP1, CCT5, PSMD8, EMP1, SNX7, HCCS, RRP36, PPM1G, RPN1, LRRC17, INCENP, TDG, IFI27, TPX2, UBE2M, LAMB1, STRAP, RGS17, CHRAC1, PCSK1, PGGT1B, PIAS4, CAV2, RPL11, IQGAP3, IFI44, HEY1, CCT4, FSCN1, EIF2B2, H2AZ1, RAD1, RPF1, RAB35, YIPF5, HNRNPH1, TRMT6, MORF4L2, HMGA2, KNSTRN, ERRFI1, RSL1D1, HSP90AB1, CLMP, SH2B3, GTF2B, GSKIP, BZW2, EIF5A, HDGF, SERBP1, CDC50A, IFI6, SMARCE1, GRN, RPL7L1, SNX6, IGFBP4, SERP1, CIAO1, SPDYA, CMPK1, UBE2C, FAABTP, ZC3HAV1, DDX3X, EI24, RPS3, DR1, NFKBIZ, C5orf15, PPP1R18, HMGA1, CDK7, HNRNPU, SLC1A5, MAPK1IP1L, DEK, ANLN, DLD, CDKN3, ATG3, AGPAT2, PA2G4, GPATCH4, NOP2, CHMP2B, SVIP, FAM32A, SLC38A2, USP22, BZW1, UBE2N, PSMD12, TAF8, MAD2L1, EID1, SLBP, U2AF2, NREP, IL20RB, LRRC59, KLHDC3, SQLE, CCNB1, GNG5, ETV5, XRCC5, SIKE1, DAXX, TRIM38, DENR, ATAD3A, MDH1, RCC2, AKAP12, FRMD6, UBFD1, OAS1, TPM3, EAPP, PHAX, SNRPE, ARPC5L, RAB8A, RPS13, OSTC, GMNN, MAP7D1, DCBLD2, WDR43, RPS18, KRT18, S100A11, DNAJA1, CNN3, PRSS23, PIP4K2C, TTC1, RCC1, SDHB, MRPL47, TWF1, CDC6, C6orf120, CTPS1, ABHD10, DBF4, MRPS18A, SLC38A1, DCAF13, IFITM1, BUB3, PHF19, CDKN1A, CKAP4, EIF2S1, PDP1, IFI16, NIPSNAP1, RPL38, CHURC1-FNTB, MRPL42, PARP1, G6PD, ZDHHC5, IFITM2, TRIM28, PHLDA2, RPAP3, WDR3, CTSC, SUMO1, PSMA6, MPZL1, EIF4EBP1, SSR2, REXO4, COL1A1, STARD4, BTF3L4, CHEK1, DPM2, MCM7, MSANTD3-TMEFF1, IGF2BP2, PSMG1, CDC25C, DUSP12, CKS1B, PTGR1, TSPAN9, CCT7, PTGES2, H1-2, CYBA, CAV1, GOLT1B, RPSA, PLK2, NQO1, BST2, SRPRB, TROAP, TOR1A, RABGGTB, CDC123, B4GALT1, CAPZA1, SHMT1, AURKA, NDUFA5, VPS37B, SURF2, IFIT2, ANP32A, GMFB, ANP32E, SEC61G, PKM, MED8, ACAT2, MYO1C, NUSAP1, LMNB1, SLC30A7, PCDH18, RPS14, EPB41, SIGMAR1, CHMP5, COX7A2, CALU, SMC4, MLEC, MIS18A, ACTN1, DNTTIP2, NCAPG, RAD51AP1, GDI2, VPS72, CDCA7L, TMOD3, APEX1, NHP2, CNIH1, DDX21, RPS21, PPIA, PITPNB, EIF3K, CD109, FBLIM1, TMPO, SNRPD1, BTF3, MRPL18, UBQLN1, CDK4, RALB, ARL1, PFN1, PRC1, MYBBP1A, FLOT1, DLST, AP5M1, PAK1IP1, TPM2, DMKN, SRSF10, PSMA4, ETV1, PSMC2, RARS1, LEO1, PSMB1, WARS1, ATP1A1, COL3A1, IGF2BP1, RIGI, AP1S1, HNRNPA1, S1PR3, GRB2, COLGALT1, NAA38, SLC35F2, PRPS2, SMARCD1, FARSA, PBDC1, KHSRP, TP53, CAPZB, LDHA, SLC25A5, NUP43, POLE3, KIF18B, FASTKD4, MRPL3, NPM3, CSDE1, UAP1, EIF5, PYGO2, PDIA6, UQCRFS1, C1orf52, HMCES, SUB1, UBLCP1, FBXO5, CHCHD7, PRELID1, TFAP2A, UPP1, EGLN3, AHSA1, LBR, SURF4, URM1, PSMB5, MRPL39, PSMB4, HYOU1, EIF3M, ADI1, TLE5, TMEM98, MX1, PML, CYP1B1, SEPHS2, UGDH, SZRD1, HSPA5, GLOD4, TIMCC, ZNG1A, IGFBP5, SUMF2, TAF13, PSMD14, FBXW2, STAT1, RUVBL2, FCF1, CLSTN3, CAPG, SSR1, BCL7B, TRIM11, CDCA8, IFI44L, DHCR24, MYADM, UBR7, CFL2, DEDD, RPL32, SNAI2, ENY2, PCOLCE, NOP58, NUDT5, SDC2, HUS1, SRSF3, TMEM38B, DUSP6, SNRPC, CLINT1, MEST, SERPINH1, TMSB10, UTP14A, RECQL, PPIH, RPL6, GNAI3, RPS7, TIMM10, WDR1, PAICS, SCO1, PSMB7, EIF1AD, SLC20A1, ERP29, PDHB, ACP1, SPCS3, PSMC4, IGF2BP3, ANP32B, H3-3B, LGALS3BP, TOP2A, LMNA, PPP1R15B, JUP, CASP3, MRPL15, RPLP0, CENPW, MRPL52, BCAT1, PLOD3, CLTA, RSU1, POMP, RBFOX2, BBLN, LAPTM4B, TMED9, MRPS15, RPS29, XRCC6, TMED2, ZNF740, CENPN, RPE, CDK1, RPP40, DBNL, TMED7-TICAM2, LAMA4, YWHAH, IFITM3, HLA-B, LY6E, YWHAZ, ECT2, ARF6, DLGAP5, PRPF38A, DLX1, ZC3HC1, DTX3L, THOC7, UCHL5, MED21, NDN, DSP, PLK1, ARHGDIB, OLFM2, HNRNPK, CCT6A, GBP1, ID3, TIPRL, SSBP1, TRAM1, GRWD1, MMADHC, DPPA4, KIFC1, RPL15, CTNNB1, PTX3, TUBA1B, SRPK1, SP140L, ZYX, ORAI2, ACLY, F2RL1, TPM4, HMGCS1, SMIM15, KANK2, PSMD5, PSMB3, BID, PRMT5, ITGB1, TOX4, CNP, KIF2C, PPIC, MSRB3, FN1, DNMT1, STK17A, TACC3, CD58, CSK, MRPL17, TUBB, PSMC6, PSMD2, TGFBI, CCT3, PSMC1, MYCBP, ANXA2, UCK2, OAS3, BCAS2, FKBP10, OSBPL10, CKAP2, IDH1, INSIG1, ARHGAP29, POLR1F, GTSE1, YTHDF2, HSPA8, IRAK1, MCL1, UCHL1, E2F4, GORASP2, PDLIM7, SNRPB, USP5, MRPL32, DKC1
Column: 41598_2021_83809_MOESM1_ESM.xlsx-Downregulated_genes-Unnamed_2
Caption: sample preparation and the approaches adopted for NGS are included in the Supplementary Methods **S1**  Supplementary Information 1

Genes (861): ABRACL, HSPA5, TRMT6, RPL35, CDC6, UTP14A, PRPF19, CNOT6, GSKIP, GLOD4, CDV3, UPP1, CD276, MYCBP, DLST, TMEM106C, LAP3, DR1, ETV5, COPS3, DAXX, RPL7, EID1, IL20RB, RRP15, CTPS1, AP1S1, CDK4, DBNL, NOP58, G6PD, FXYD5, FKBP10, STMN1, RAD1, MPZL1, CCNB1, NAA50, B4GALT1, ECT2, ACAA2, SVIP, ATIC, CDKN3, RAB35, CNP, ARF6, SLC25A5, POLE3, OSBPL10, MRPS23, PITX1, CSTF1, PSMD14, VARS1, NAA38, EAPP, DNAJB6, DCTPP1, IDH3A, HMGB3, NCAPG, ACTN4, H2BC5, ATP1A1, MCM7, GMFB, LMNA, WDR5, RSL24D1, RPAP3, SSR1, TSPAN9, MRPL52, PAGE5, GPATCH4, COA7, MAK16, ARPC5, CBX3, MCM4, BCAT1, PTX3, ING3, GGH, RAB32, ABHD10, SLC30A7, AK2, CDC50A, SNX6, TFB2M, CDK1, TMA16, BZW1, OAS1, RBM8A, PSMB3, COL3A1, PSMD6, PIP4K2C, CHMP5, MORF4L1, H2AZ1, RAD23B, POMP, PSMD5, COLGALT1, SPDYA, UBQLN1, LAMB1, MVB12A, ZNG1A, LDHA, CASP8, MIS18A, WBP11, PXDN, ENY2, EBP, ACLY, CCDC137, HCCS, RSU1, OSTF1, HNRNPU, STRAP, TGFBI, DEDD, FDFT1, EIF2B1, SERP1, PSME3, GPX8, PARP1, CMPK1, PPP6C, FN1, TIMCC, HJURP, TSLIG3A, TMED7-TICAM2, MELK, G3BP1, ANXA7, TRAM1, OASL, AURKA, RPL39L, CDCA8, PRELID1, TPM4, CDC123, HNRNPR, TOMM34, BTF3, UBE2C, LRRC59, HMGA1, S1PR3, KPNA2, URM1, MRPL35, TMEM38B, APEX1, RPL22L1, CEP55, EIF4EBP1, SLC25A24, VANGL1, CHCHD7, PHLDA2, PITPNB, ZNF740, CSTF2, H2AC6, TMEM98, CCT5, S100A4, EML4, CTSC, MCL1, DDX21, INCENP, TMEM45A, RPS5, ANP32A, FBXO5, ZC3HAV1, ATAD3A, LPCAT4, WDR43, RPE, PDLIM4, UAP1, PDLIM7, COX7A2, IER3, SUMF2, SNW1, LRRC17, EEF1B2, RPSA, KIF2C, GEMIN6, MMP14, SPOCK1, COMMD2, HNRNPAB, KPNB1, ETV1, ACP1, DHCR7, RGS2, MEST, VAV3, HEY1, RPS7, TMEM167A, ARHGAP29, RPF1, UCK2, EIF1AD, CSAG1, PSMA7, MKI67, SLFN5, CAPZA1, ZC3HC1, TMCO1, TTC1, UBFD1, PSMG1, SH3GL1, MAD2L1BP, RPP40, GOLT1B, THOC5, EIF3K, COL6A3, PPP1R15B, NUP43, CDK2, HNRNPA0, PCOLCE, CFH, SH3KBP1, LIMD2, RPS14, IMP4, ABCF1, CLTA, TRIB2, TOR1A, PRPS2, RBM18, TIMM17A, GORASP2, EI24, ARPC5L, STARD4, KNSTRN, CFL2, SERPINE2, OAS3, PSMC1, EIF5, RIOK1, GLRX5, AP5M1, AAMP, AHSA1, NACC1, C1QBP, TUBB, UCHL1, CNN3, FRMD8, HIF1AN, EIF3J, PLK2, MLEC, EMP1, HMGCR, KLHDC3, SPCS3, CCL5, G3BP2, ERP29, RLIG1, H2AZ2, SMARCE1, SHMT1, SAR1A, PGGT1B, DDX18, MRPL42, CCT3, IGF2BP1, BIRC5, CAP1, COL1A1, SLC20A1, CASP3, IFI44, TWF1, C6orf120, PSMB1, LBR, RECQL, UQCRFS1, TOMM40, NOSIP, AGPAT2, DPPA4, SNAI2, CKAP2, TNFAIP1, TIMP1, USP5, LIMA1, CLSTN3, TRIM11, MTRF1L, MYADM, SP140L, SURF2, BUB3, MRPL17, CALU, CKS2, DEK, CCT4, MED8, SNRPE, PAX9, UCHL5, BCAS2, ID3, PDIA6, IFITM1, AKAP12, CENPN, TMED10, MRPL39, STT3A, PPM1G, TFAM, PCNA, U2AF2, PSMC3, PDP1, YWHAE, LGALS3, MDFI, PFAS, RARS1, ACTN1, RAN, CLMP, SLC38A1, PHF19, TSG101, UBLCP1, SOX4, DNMT1, MAD2L1, SEC61G, RPS18, TK1, SUPT16H, HSPA8, RSAD2, RPLP0, DENR, TPX2, PTGR1, PRPF38A, PRPF4, TNFRSF21, AP2S1, OSTC, SSBP1, TIMM10, FSCN1, PAK1IP1, CCT7, YWHAH, UBL7, PSMD11, UQCC2, MRPL32, LY6E, GTSE1, RPL11, C9orf78, TOR1AIP2, DKC1, CHURC1-FNTB, RPS21, NOP16, CFL1, SNAP23, LAMA4, NDUFA5, PLOD3, PSMA4, IGF2BP3, WDR3, RPL32, TP53, HUS1, PHB1, RCC1, HMMR, IGFBP5, MRPL3, TAF8, TTF2, ASS1, DUSP6, DCAF13, PSMD7, RPL6, MRPL18, WARS1, TMEM183A, NOP10, PTGES2, MCM6, FBLIM1, DBN1, SLFN11, VCAM1, TRIM38, RIGI, PRMT5, NSUN4, THOC7, TXN, PAICS, ELAVL1, SERPINH1, HNRNPK, YKT6, PHAX, BBLN, PSMC4, SMU1, TMED9, LGALS3BP, PSMB7, OLFM2, PYGO2, KRT8, CDKN1A, BET1L, SRSF10, WDR4, IFI44L, PPIH, DPM2, PDIA4, CYCS, RSL1D1, DHCR24, CDC25C, SEC13, FBL, PRC1, E2F4, IFIT2, SF3A3, NUDT5, MYO1C, IRF2BPL, SLC31A1, DLX1, BCL7B, CNIH1, MCM3, NT5E, DNAJA1, TSFM, ANXA2, CHEK1, VASP, PIAS4, ATG3, MAX, CYBA, ISY1-RAB43, VPS37B, REXO4, PSMB6, IFIT1, KHSRP, TRMT10C, PCDH18, PSMB8, LYAR, UBE2N, HMGA2, POP7, TSR1, CTNNB1, HLA-B, NREP, DMKN, SURF4, S100A11, CDC42, TFDP1, EIF3I, MRPS15, ARPC2, HNRNPH1, MMADHC, PSMD2, PSMC2, CD58, ARF4, SRPK1, GART, PRMT1, IL4I1, EIF2B2, IFI16, TRIM28, GTF2F1, UBE2L6, ELAC2, SRPRB, MVK, SNRPB, STK17A, SNRPD3, TIPRL, TDG, PSMA5, PPIA, BST2, NCSTN, XRCC5, ANLN, RCC2, NPM3, TAF12, CHRAC1, EBNA1BP2, HNRNPA1, XRCC6, SMIM12, GLIPR1, PBDC1, ARL1, SMAP2, PSMD12, RHOC, RWDD2B, ENO1, NIPSNAP1, NDN, ILF2, PDCL3, CCT6A, MSANTD3-TMEFF1, SCO1, MAPK1IP1L, RPL7A, DTX3L, ABT1, PA2G4, IRAK1, CDCA7L, RUVBL2, SH2B3, H1-2, C1orf52, HMCES, SZRD1, TCOF1, MED6, PPP1R18, TMX1, SLC1A5, FLOT1, MRPL47, TMEM248, ASF1B, STOML2, ETF1, RAD51AP1, MRPS18A, FAM32A, IFI27, RTCA, CCT2, PLK1, ZFP36L1, MDH1, DLD, IGFBP2, RSRC1, CDC42EP3, YBX1, TTK, DCUN1D5, TOP2A, CAPG, RBFOX2, HDGF, RFC2, DUSP12, CLPTM1L, SUB1, SEPHS2, TM4SF1, LMAN2, RPL38, PDHB, SMC2, RPS10-NUDT3, CIAO1, GDI2, MYBBP1A, HMGCS1, ACAT2, KANK2, H3-3B, RGS4, SDHB, RALB, TACC3, GTF2B, TROAP, TMPO, CHP1, BUB1, USP22, GNAI3, XTBD1, TAGLN2, UCK1, SMNDC1, DSP, KIFC1, TLE5, GNPNAT1, VPS72, SEC22B, ZDHHC5, CAV2, SARS1, DDX3X, PSMB4, SPRY4, ORAI2, RPS3, SNRPD1, TDP1, IQGAP3, CENPW, UNG, H2BC11, ISG20L2, UGDH, PML, REXO2, TUBA1B, NHP2, PTPRO, NPM1, MSRB3, CDC20, TMEM214, CAPZA2, CRTAP, SET, RAB8A, CHMP2B, PMAIP1, GRB2, KCNMB4, RPN1, TPM1, BZW2, NIPA2, MAP7D1, SLC38A2, PSMD8, OCIAD2, SURF6, DCBLD2, TAF13, FBXW2, SLBP, CLINT1, PRSS23, MGP, SNRPC, NQO1, TPM3, GNG5, FCF1, SIX1, KRR1, WDR1, LEO1, CTHRC1, IFITM3, SSR2, PSMA6, CSDE1, FARSA, RABGGTB, PHB2, S100A10, RRP36, PSMB2, PCSK1, DBF4, PGM2L1, KIF23, HAUS8, C5orf15, SEH1L, YWHAZ, SEMA3A, RPL7L1, NUSAP1, PDCD10, KRT18, SDC2, SNX7, DLGAP5, MRPL50, EXOSC3, FKBP4, PFN1, CCDC34, ID1, PHLDA1, UQCRH, GBP1, CSK, PSPH, LMNB1, IFITM2, ANP32B, GRWD1, THY1, ERGIC2, EPB41, EGLN3, DNTTIP2, CACYBP, RPL15, VRK1, RPF2, CDK7, PSMB5, FAABTP, PSMC6, EIF5A, TMED2, YIPF5, TOX4, CCNA2, SPATA21, JUP, GALNT4, SVIL, SRSF3, CNN2, GMNN, MICOS10-NBL1, TEX10, SMC4, UBE2T, FASTKD4, EIF2S1, GRN, TPM2, CYP1B1, RPS29, FRMD6, ERRFI1, ITGB1, CKS1B, KIF18B, TGFB1, RGS5, SMARCD1, CAPZB, ARHGDIB, TSN, MED21, TFAP2A, SMIM15, TMOD3, CKAP4, BID, ANP32E, MX1, PTTG1, POLR1F, SQLE, TOMM20, HSP90AB1, SIKE1, SPDL1, NOP2, CD109, CD164, NFKBIZ, PDCD2, PKM, BPNT1, CMTM7, F2RL1, UMPS, SUMO3, STAT1, CASP4, EIF3M, SFXN1, MDH2, POLR2D, UBR7, NRAS, RRM1, NUP35, MOB1A, SUMO1, MORF4L2, PPIC, RPS13, HYOU1, IFI6, IDH1, SIGMAR1, CAV1, LAPTM4B, YTHDF2, BTF3L4, MRPL15, INSIG1, IGF2BP2, RGS17, H2BC4, MRTO4, ZYX, TMSB10, IGFBP4, SERBP1, EXOSC4, ADI1, SLC35F2, TPMT, UBE2M
Column: 41598_2021_83809_MOESM1_ESM.xlsx-Downregulated_genes-Unnamed_4
Caption: sample preparation and the approaches adopted for NGS are included in the Supplementary Methods **S1**  Supplementary Information 1

Genes (47): HDAC2, SHH, RBBP7, CSNK1E, PRKCD, SIN3A, FOXA2, GNB1, SPOP, SAP30, ARRB2, GNAI3, KIF3A, SIN3B, GLI3, XPO1, GNAI2, IFT88, PTCH1, FBXW11, GNAI1, CSNK1G1, CREBBP, HDAC1, GNAO1, CSNK1D, GNAZ, GLI1, GNG2, MAP2K1, GLI2, MTSS1, IFT172, CSNK1G2, SMO, PIAS1, RBBP4, PRKACA, CSNK1A1, RAB23, GSK3B, LGALS3, SAP18, STK36, CSNK1G3, SUFU, AKT1
Column: 41598_2021_83809_MOESM2_ESM.docx-4-Gene
Caption: their own uses as well as advantages and disadvantages, as summarised in Supplementary Table **S1**  Supplementary Information 2

Genes (23): FOXO3, ASPM, POFUT3, JAG1, MMP24, FOXO1, FANCC, HOOK3, REST, SS18, HES5, FANCD2, PROX1, SRRT, NOTCH1, PRRX1, HES1, SOX2, CDH2, IGF2BP1, MCPH1, PCM1, DLL1
Column: 41598_2021_83809_MOESM2_ESM.docx-7-Gene
Caption: their own uses as well as advantages and disadvantages, as summarised in Supplementary Table **S1**  Supplementary Information 2

Paper: PMC7895940 (part 2 of 2)
